Gene lists read by software from the paper's tables and supplementary files (Rummagene). Names were converted to human gene symbols, whatever the organism studied; row order is not kept.

Genes (46): LHB JUN GGT5 P2RX7 CREB3L3 SLC8A2 CAMK2B TRPV4 BBC3 SHC2 PER2 GNG13 ASIC4 CCNG2 CACNA1I PLD1 MMP9 ALOX15 SHC3 TP53INP1 CHRM4 THBS1 SOS2 ADGRB1 NRG1 SESN3 AKR1C3 PLCD4 TRPV2 ADCY4 CACNA1G PLA2G4D PRKCG CACNA1A BDKRB2 PDGFRB KCNJ5 ORAI3 FOS CBLB ALOX5 RASA4 CYP4F2 PLCB4 IGFBP3 PTGDS
Column: RA-008-C8RA00260F.nxml--Gene_name
Caption: of used primers and the calculated fold change in RT-qPCR experiments were shown in **Table 2**  Primers used in RT-qPCR and the fold change for the selected different expressed genesqRT-PCRALOX5CAMK2BPRKCGGNAZFOSPLCD4CYP4F2PLAC1CCNG2SESN3KRT6AMASP2

Genes (12): PRKCG PLAC1 CCNG2 KRT6A MASP2 GNAZ FOS CYP4F2 ALOX5 PLCD4 SESN3 CAMK2B
Column: RA-008-C8RA00260F.nxml--Name

Paper: PMC9079613
